Paper: PMC5928244
Gene lists read by software from the paper's tables and supplementary files (Rummagene). Names were converted to human gene symbols, whatever the organism studied; row order is not kept.

Column: 41467_2018_4112_MOESM4_ESM.xlsx-BloodB_VS_NB_HighIpA-symbol
Caption: Supplementary Data1
Genes (533): MDH2, EIF4G3, MCCC2, NEK1, IKZF1, NONO, TLN1, NUDCD3, EXOC3, COMMD10, SPIDR, TMPO, PANK2, VAV3, BIRC6, RAB2A, GMFB, MANBA, SMAD2, NAP1L1, ITPKB, ATL2, PPP2R3C, ST8SIA4, IQGAP1, IKZF3, NR3C1, ASH1L, VPS13B, CDK13, RSRC2, QSOX2, CUL5, OSGIN2, ABCB1, ZNF592, BRD7, MAP3K14, TCF25, CCT4, MPRIP, CENPC, ILKAP, HINT3, RNF20, TRAPPC12, PRPS1, FOXJ3, INPP5A, ACAP1, RPL31, RNF213, ADCY7, TNFRSF10B, UBR4, RLF, ATF7IP2, CNOT1, ZMYM2, ALG13, AFG3L2, ANAPC7, EHMT1, ZFAND5, DENND5A, ELMO1, SREK1, MAP3K3, EDRF1, DNAJC1, BMP2K, CA5B, WNK1, PSMD3, MED13, EPC1, GLYR1, PMS1, CCDC88C, PYM1, ADD3, UBAP2L, RRAS2, VRK2, PMEPA1, PTPN2, USP12, TPR, SLC9D1, DCP2, DHX16, RAB5A, CLEC2D, SIK3, POLR1D, SLC15A4, RASAL3, CREBRF, USP24, CUX1, RC3H2, EFR3A, NIPBL, LAMP1, TRIP11, SDF2, N4BP2L1, SIMC1, MKRN1, CDC42, AREL1, DHX57, MRPS28, YEATS2, ZNF451, SMARCA2, PSMD14, UBAC2, KDM4C, MCPH1, RIPK1, CYLD, BCL11A, ETNK1, ADD1, ZNF254, SMARCC1, LATS1, ASXL1, TAF2, PPARD, GOLGB1, ARL8B, ANKLE2, WIPF1, SAMD4A, MYCBP2, CNPY3, PAWR, AKAP10, USP47, PLPP5, CIRBP, NAA25, SETD4, DCAF16, DNAJB12, TCFL5, GCFC2, HERPUD1, HBP1, TUT4, MVD, PARP12, INPP5D, STX7, MAP4K5, APBB1, HAPSTR1, RPL15, ATP9B, IQCN, PPP4R3B, NUP54, TIPRL, UBE2R2, UBE2K, SMC1A, NCOA6, NUP98, GNG2, TAF4, CYBB, EPC2, MIGA1, IQCB1, GGCX, MAN2B1, XPO4, VIRMA, PRKCE, DCAF8, UBR5, ZMYND11, ANAPC16, B4GALT4, CORO7, RBCK1, MAP2K5, STK4, VTI1A, ZXDC, ZRANB1, C9orf72, TTC7A, SEC61B, USP19, RPL29, CUL4A, NPEPL1, CHMP3, MAP3K5, HPS1, VTI1B, KRABD5, PIGX, DNHD1, TDP2, CD44, RNF145, IGF1R, DNAH1, TBL1XR1, SHOC2, CCNL1, ING5, PGS1, OPA1, NUP58, RAB22A, SQLE, EIF2AK1, FBXL5, WDFY4, UBN2, KCMF1, NUDT3, ETV6, POU2F1, SMAP2, HSH2D, GALNT7, REL, FOXK1, TENT2, RAB3GAP1, USP3, PFKFB2, CAST, PEX14, ARFIP1, TBC1D23, MEF2C, TUT7, SLC22A5, DOT1L, PHF20L1, PCGF3, ILF3, WTAP, ANKRD44, ANKRD12, PRDM2, ESYT2, SENP5, KLF3, GGNBP2, RTTN, ZNF397, PPP3CB, SYNCRIP, MTMR1, ZNF585A, NECAP2, MBNL1, PRKDC, NR2C1, RIOK2, PPP1R7, TNKS, LEMD3, MRPS7, GTF3C2, MEF2A, TMC6, VAMP4, FBXW11, OGDH, TBCA, LRRFIP2, NUB1, GALNT2, EZR, SENP6, ARPP19, SH3KBP1, CUL3, OPTN, MRPL43, THOC1, CHTOP, NAA16, PSMF1, PPIG, MATR3, UFL1, NLRP1, BSDC1, FARS2, TMEM68, TERF2, LPXN, WWC3, ARIH2, IRF8, TMEM126B, FAM120AOS, DICER1, DPP8, DENND4A, NHLRC2, PPHLN1, PSMA5, PTPRA, ARHGEF7, RNASEH2B, NT5C2, AKT3, PPIL2, KTN1, BAZ1B, PCGF5, TRAPPC13, STAG1, API5, ARMC8, KANSL1L, USP10, MAPK8, IFNAR1, CHD7, BLOC1S6, CCDC50, GSAP, ARHGAP24, IFIH1, PDLIM5, IFNAR2, DYM, TET2, COTL1, ATR, KLHL20, ZC4H2, MPHOSPH8, IVNS1ABP, FBXO42, MMD, TMCC1, SMC3, ATP2C1, SPTBN1, PDS5A, RIC1, CMSS1, ANKRD13A, NIN, MGAT4A, PIAS2, ATF7IP, MTMR10, SP3, C6orf62, SESN3, CHD6, BACH2, KIF2A, BLTP3B, GIT2, USP34, RAB10, CNST, MYO5A, ASB3, ANKRD17, NUDT21, OXR1, RALA, TFDP1, FBXO8, IFNGR2, CNIH4, TOPBP1, LYN, BTLA, TNRC6B, DOCK2, KIFAP3, CUL1, SCAF4, CENATAC, TTF2, RAB31, MON2, STT3B, YTHDC1, GLS, PPP2R5C, ASAH1, FXR1, NCOA5, CYFIP2, SLC4A7, TET3, HBS1L, PNISR, HIVEP2, RPS24, PRPF40A, ELK4, NAF1, TRIP4, SFSWAP, DDX60L, DEF8, CHIC2, UTRN, XPNPEP3, CANX, PSEN1, SMC5, KAT2B, ERCC3, SOS1, UBP1, PRKACB, RAB3IP, CEP170, USP48, CD40, TTC3, KDM5A, SP110, ZRSR2, SF3B2, MED9, NCAPH2, PHF10, FMR1, DHX15, PLAA, SRCAP, SLC33A1, JADE1, SCAF11, VPS13A, GTF2H1, PHTF2, RBM33, STXBP5, SFT2D1, ZMYM5, SYNRG, NSD3, VPS35L, KMT2A, TUBA1A, AQR, FRS2, TMCO4, THAP2, SLC35D1, RFTN1, RAB28, RUBCNL, LYST, XRN1, KLHL28, KDELR2, PBRM1, FNBP1, TSC22D2, IDS, FOXN3, CCND3, CLEC16A, SECISBP2, BPTF, AIMP1, TANK, OCIAD1, DDHD2, CHST15, SLC37A3, FAM120B, ASAP1, BBS2, TAF5L, ZZEF1, SEC62, ELF2, TNRC18, MSL3, ZFX, CYP4V2, SSH2, ATPAF2, ZDHHC6, USP25, NLRC5, TPP2, ZCCHC7, PRKD3, FLI1, KIF1B, SPG7, STRBP, PUM1, RPS5, AKIRIN2, UBE2V1, PACS1, HTATIP2, ZEB1, KLHL7, USP33, EPB41L5, FMNL3, ZSWIM6, ARHGAP15, GSK3B, VPS13C, TTC17, PCMTD1, CEMIP2, RSF1, HAUS2, N4BP1, PDCD2, SMARCAD1, UBE2L3, CDC73, SRPK2

Column: 41467_2018_4112_MOESM4_ESM.xlsx-BloodB_VS_NB_LowIpA-symbol
Caption: Supplementary Data1
Genes (87): RPS18, ARMH1, RAB3GAP1, CD83, MSL1, PHYKPL, ATP2C1, SP100, RPS8, MBP, H2AZ2, ICOSLG, PARP14, THUMPD3, CDC16, PAFAH1B2, BCL2L11, SLC25A42, FUS, UBE2G2, LDLRAD4, EWSR1, BCL11A, RPL14, KIAA0319L, ADK, KLF6, AKAP13, ZNF251, CASP2, ITPKB, RPL18, AFF3, ACTG1, SCPEP1, BCL6, OGFRL1, TMEM220, STT3B, FCRL5, REL, STARD5, EIF2D, BRD4, NFX1, COG3, MDH1, ST6GAL1, SNRPA1, CENPV, PTPN1, ANKRD11, MAN1A1, SAP30L, RUNDC1, PPM1B, NF1, ALOX5, DIDO1, ZNF107, CYP2R1, PSPC1, PRKCE, NOP53, CLCF1, SIDT2, RBBP6, C11orf58, NR2C2, PARP15, SPG7, HVCN1, EIF3E, RBM4, ZNF875, MIOS, MED23, CEP57, PATZ1, SARAF, IP6K2, TRAK1, TBC1D14, SEMA4D, PGM3, LTV1, CHD2

Column: 41467_2018_4112_MOESM4_ESM.xlsx-BloodT_VS_NB_HighIpA-symbol
Caption: Supplementary Data1
Genes (738): CYB5R4, DNAJB6, PSIP1, TCF25, PYM1, CHD6, IGF1R, SLC11A2, NDUFA10, GIT2, ITSN2, ZNF414, MDH1, PNRC1, LYST, RAB30, IKZF1, RAPGEF6, NIN, ANAPC16, BCL2, CTSS, PARP12, BAZ2A, AGO2, LRRFIP2, TAF8, THAP2, BTAF1, KCTD20, AP3M2, SAMD4A, MYO5A, MTRR, SEL1L3, PMS1, ZFAND5, ASAP1, PEX6, LEMD3, UBE2V1, KIDINS220, ZZEF1, GLIPR1, VRK2, RECK, USP48, ZC3H6, JADE1, RNF220, ERCC3, OAS2, PANK2, UBR5, NECAP2, PIAS2, GALNT2, TNRC18, PML, SP3, FAM13B, GTF2H1, TRIP11, TM2D1, MEF2A, PCMTD1, FBXO3, CHD7, WDR20, RAB22A, CHP1, DOT1L, ACOX3, DIDO1, NAA16, PAXBP1, YEATS2, ARMH1, CHD8, DNAH1, ALMS1, NISCH, SIDT2, PTPRA, ARK2N, MCPH1, INTS8, MVD, CASK, CCDC93, KMT5B, SEC62, PARP9, TBC1D22A, SYNRG, ELP6, RNASEH2B, SFSWAP, SESN3, LAMP1, NADSYN1, UGCG, ZFAND4, USP33, FAM20B, HERPUD2, SLTM, ARGLU1, RPS25, CTSC, AIMP1, KLHL7, OSGIN2, OXR1, MEX3C, TNFRSF10B, BFAR, PPP2R1B, TSC1, ARHGEF7, SLC9D1, ANKLE2, TBC1D22B, UBR2, RPS6KC1, UBAC2, TTC13, MRPL43, SLC6A6, ZRANB1, ABCD3, ESYT2, C21orf91, RPUSD2, WNK1, STAG1, KDELR2, RUNX3, MGA, TBCA, SMAP1, NLRC5, ZFPL1, COTL1, EXTL3, IQGAP1, HPS1, DHX29, MRTFA, GLCCI1, SCAPER, HELZ, C11orf58, HECTD4, RFX7, PIGX, MCM9, SRCAP, BLTP3B, RNF20, FBXL19, DCAF16, TCF12, MON2, N4BP2L1, GTF2E2, KMT2E, HNRNPC, RPA1, VPS13A, CMSS1, IDE, RASA2, TMCO4, NMRK1, MRPS7, UBAP2L, GNG2, HBS1L, NCOA2, SLC20A2, TCERG1, SEC31A, DICER1, R3HCC1L, ANKRD44, ELMO1, TIPRL, PLPBP, SLAIN1, PSKH1, CMTM7, ZNF430, RAB11FIP3, MRPS28, AATF, ATE1, CTR9, GTF3C2, LIMK2, SLC4A7, PIK3CG, FBXO28, AGO3, NUP42, PSMF1, MAP2K5, KAT2B, RBM10, ELMOD3, TMCC1, CUL3, TBC1D2B, DNHD1, CERK, ZNF655, PSMA5, CNST, PWWP2A, GRAMD2B, SNX4, PSME4, GCH1, ZNF880, PDCD2, SEC11A, DNAJC1, ANGEL2, VPS54, OGDH, IDS, NARF, SNX19, CBL, USP37, PBRM1, TRIP4, NONO, CLN5, SP140L, ILKAP, ST3GAL5, ILF3, OCIAD1, SYNJ2, TNRC6B, SMARCA2, LAMP2, SHOC2, RSF1, PPP2R5C, RPAP2, NUBP1, ATAD2B, CANX, UBE2K, FXR1, KDM4B, TTC17, BLOC1S6, VPS53, HAUS2, EPC1, KIFAP3, TBP, GRK6, GDAP2, BRK1, ELK3, PSMD14, CHAF1A, CIRBP, SLC30A5, ING5, ANAPC7, BIRC6, GPN2, ALG13, DCP2, TES, CD58, SHPRH, EHMT1, XPR1, LRRC40, CUL5, RAD1, KCMF1, PDE8A, NR1D2, NIPBL, BAZ1B, TRAPPC10, SMAP2, SSBP1, PRMT2, ABCG1, CCT4, EIF4ENIF1, ARFIP1, FGD3, ARIH2, DLG1, GMIP, SSBP2, FNBP1, LMNB1, TUT4, NUDT3, SSH1, ASH2L, GLS, NNT, SLC25A25, NPEPL1, HP1BP3, SELL, USP19, PTPRJ, FBXL17, MTHFD2L, USP8, CLIP1, RAD51C, RBBP6, RNF213, IL12RB1, ZNF350, HIRA, NFATC1, ZDHHC6, LPIN1, KIF2A, PTPN2, HERC4, SENP6, ZXDC, DEF8, AKT3, TMPO, CSNK1G2, UBXN4, AP2B1, TTC21B, DOCK2, DHX36, SLBP, NEK1, SPIDR, EDRF1, CD96, COMMD10, COPG1, GSK3B, MDH2, CAMTA1, CLASP1, TNRC6A, TNKS, N4BP1, POLR1D, ZNF263, KARS1, NCOR2, USP12, NCOR1, PPA2, PPARD, HERC3, TPP2, NUP153, ATF7IP, PPP2R2A, ASH1L, NCBP3, API5, HAPSTR1, IL21R, CSNK1A1, TET2, PAFAH1B1, SART3, DYM, EPHX1, SENP2, FMR1, GALNT10, KRABD3, KIZ, SRPK2, NT5C2, SCAF4, CNPY3, PPM1B, MBNL2, PHF20L1, PMEPA1, BABAM2, AFG3L2, IMMT, KLF3, GOLGA3, EXOC2, ARFGEF1, YAF2, PIK3AP1, CUX1, SGPL1, STK38, C6orf62, SH3KBP1, PEX14, GLYR1, VPS37B, GMFB, TAOK3, FOXN3, SNX5, EEF1E1, DELE1, DESI2, IFNAR2, MATR3, APBB1IP, STMP1, COG3, TFDP1, MLXIP, CUL4A, TMEM126B, EIF3J, KPNA5, RPS8, TOPBP1, ZMYND11, CNOT10, ANKRD12, FLI1, EXOC6, AP1S2, YEATS4, APAF1, TOR1AIP2, KLHL20, FAM120A, NUP214, PCM1, RPN2, MAP3K3, PHTF2, MECP2, NUP58, HOOK3, EIF3H, TBL1XR1, TAF1B, PPP4R3B, UBE2R2, TRIB2, CCR6, TUT7, CENPC, MEGF9, SMC3, TTF2, FOXK2, VAMP4, ADD3, PPP3CC, SEC61B, RYBP, BICDL1, BSDC1, EFR3A, MAP4K5, RFTN1, ANKRD13C, ARB2A, ZFC3H1, PPHLN1, AQR, RIOK2, RIC1, PPP1R7, OXCT1, SCAF11, BRD7, ABCB1, SDF2, DDX60L, CDC73, EMSY, ZNF451, TANK, DHX16, ZCCHC7, PRDM2, KIF1B, CYFIP2, FBXO8, ADCY7, RNF111, CEMIP2, RTTN, FBXW11, EXOC7, TENT2, ZNF107, SSH2, ZNF280D, TRPM7, SEC22A, SIK3, ITPKB, RALGPS2, TARS3, CARNMT1, TRAPPC9, ENSA, CEP104, NSD3, DYNC1H1, UBR1, PCIF1, RIF1, RIPK1, BTN3A1, MED13, PICALM, SPTBN1, SMC5, LATS1, CNIH4, REV1, RPS18, CHTOP, CA5B, PUM1, SUN1, XPO4, DDHD2, PKN2, RAB10, ARID1B, IFNAR1, TNIP1, DENND5A, BRCC3, PHF3, NR3C1, TAF4, EIF2AK1, ATG2B, TNRC6C, ETNK1, ZC3HAV1, WTAP, RPL31, CD200, INTS4, CELF2, NUDT21, TRIM39, CREBRF, OPTN, BPTF, KLHL6, SLC37A3, SORL1, B4GALT4, ZSWIM6, COPB1, CAST, RC3H2, ADD1, ZFX, MIS18BP1, KLHL28, SMARCAD1, NUP98, AREL1, ASCC3, MPRIP, CBLB, IVNS1ABP, DISP1, OPA1, CYLD, DHX15, NAA25, DPY19L1, FAM120B, ANKRD10, TNKS2, ANKRD17, ZNF626, AAR2, JAK1, EPC2, DDHD1, ATF6, KDM4A, ARHGAP15, HECA, CDK13, CENATAC, RALA, MBNL1, ANKRD11, KRABD5, G3BP2, PRRC2C, NIPAL3, TMEM245, FRMD8, LY9, WDR70, RIN3, CUL1, ARPP19, USP24, RAB5A, UFL1, MYO1F, KLHL24, USP10, ZKSCAN5, BBS2, NSD1, BRD10, DHX38, REL, IMMP1L, NUDCD3, PRKCE, NCOA5, UBP1, FBXW2, FNBP4, ACO2, DENND4A, FAM107B, TMEM181, ZRSR2, ZBP1, FAM120AOS, CNOT1, DRC9, UBE3C, TIA1, PSMD1, HBP1, ELK4, ZNF592, INO80D, TMEM131, GPR132, MCM6, DENND3, MAP3K8, TRAK1, CD44, RPL29, KDM5A, TDP2, ARMC8, CLTB, VIRMA, SPPL3, ACTG1, TSC22D2, TERF2, MTMR9, MIGA1, TBC1D23, UTP25, EEF1D, FBXL5, NUB1, SFT2D1, APPL1, ATP9B, TMEM156, YARS1, CDC123, ATF7IP2, XTBD1, ACSL3, USP34, OSBPL11, BRWD1, LMBR1, PACS1, ANKHD1, ZMYM2, PCGF5, NFRKB, CHIC2, STK4, TAF2, SLC22A5, SOS1, MGAT4A, CYP4V2, ZBTB20, THAP3, MPHOSPH8, MAP2K2, MED9, NR2C2, WWC3, NCAPH2, PPIG, ARID4B, DPP8, PAK2, NCK2, MSI2, IFIH1, NDUFAF7, SMAD2, BACH2, TRAP1, NIBAN1, CDC42, WIPF1, KMT2A, NFATC2, VDAC2, CHMP3, SETDB1, PHF10, PTCH2, NEK9, CCDC66, PHF20, TNPO1, POU2F1

Column: 41467_2018_4112_MOESM4_ESM.xlsx-BloodT_VS_NB_LowIpA-symbol
Caption: Supplementary Data1
Genes (54): TBC1D14, PARP15, RPS29, GPCPD1, ZNF331, ACAP1, TCEA2, SYS1, SRSF5, SEMA4D, COQ4, CENPV, BRD4, RBM4, H2AZ2, PHF7, ST6GAL1, CLCF1, ANKRD11, CSTPP1, CHD1, SAT1, SARAF, AKAP13, TMED4, KDM4C, PAFAH1B2, PARP14, SCPEP1, PGM3, IP6K2, MIB2, GPATCH2L, THUMPD3, KLC1, TAOK2, AKIRIN2, BPTF, MSL1, RPP30, SLC39A10, KLF6, ADK, FBXO3, ICOSLG, MED23, CYP2R1, PSPC1, RASGRP2, EWSR1, PLPP5, DDX17, NAAA, ATP2C1

Column: 41467_2018_4112_MOESM4_ESM.xlsx-GCB_VS_NB_HighIpA-symbol
Caption: Supplementary Data1
Genes (48): ICOSLG, CIRBP, ABCF2, PARVG, RPS18, SP110, C14orf119, H2AZ2, MRPL51, USP34, PPP3CB, ILF3, NPM1, ACTG1, SP100, KLC1, NIN, PRMT2, TMED4, ANKRD44, ECI1, RPL14, RPS8, NFATC1, TKT, ANKRD10, AP1S2, SCAF11, MAD1L1, EEF1D, ITSN2, CAMTA1, PPP2R5C, NLRC5, ARMH1, RPL18, TRAP1, UQCRB, PWWP2A, RPS25, ENSA, TIA1, MICAL3, ATAT1, SYNCRIP, KDM4C, RNASEH2B, CR1

Column: 41467_2018_4112_MOESM4_ESM.xlsx-GCB_VS_NB_LowIpA-symbol
Caption: Supplementary Data1
Genes (56): PLPBP, BRD4, USP12, KMT2E, SLF2, RBBP6, TAP2, TMEM156, RCSD1, DIDO1, DNAJB4, CDK13, PYM1, SMARCA2, LPXN, STK17B, LPCAT1, ZNF493, PICALM, SACM1L, MSL1, CDC16, CNOT1, NF1, CCM2, LSM14A, SRGAP2, PEX6, GART, DDX17, NUDCD3, ARIH2, CNR1, SLC39A10, MIB2, WDR33, SCAF4, KDM4C, SPAG16, UQCC1, PCGF5, KDM4B, APBB1IP, CSTF3, CUX1, DNAJB6, FLI1, AKIRIN2, SIPA1L3, BCL6, SERPINB9, CYBB, RPS29, ZCCHC7, DRC9, PRKCE

Column: 41467_2018_4112_MOESM4_ESM.xlsx-PC_VS_NB_HighIpA-symbol
Caption: Supplementary Data1
Genes (379): DHX15, HPS1, CREBRF, COG3, SHLD1, MEGF9, STMP1, CIRBP, SPTBN1, NUP98, PRRC2C, STAT1, MTRR, DESI2, IFIH1, NT5C2, TAOK3, PCGF5, CERS6, SFT2D1, TRAK1, CMSS1, ZFPL1, RPS8, SYNCRIP, CNST, KDELR2, RPL15, CUL1, PPP4R3B, RNASEH2B, CHP1, ATF7IP, TBP, MAP3K8, SYNGR1, STX7, SLC2A11, THAP2, HAPSTR1, ING3, CUL3, ASAP1, MTPAP, ARFIP1, TXNDC11, ZNF451, WAC, UQCRB, IVNS1ABP, RBBP6, KLHL6, SLC1A4, TBL1XR1, N4BP2, KLC1, MTF1, TBC1D22B, RBMX, LRRFIP2, JADE1, SUN1, ARMC8, ING5, IL12RB1, IQGAP1, DEF8, MGAT4A, NR3C1, METTL25B, PTPN2, ASXL1, PSKH1, LATS1, PAWR, TANK, ACTG1, RIC1, SRCAP, TRIP4, TKT, FBXO3, HERPUD1, TPM4, KMT2E, ZMYM6, CHAF1A, PPHLN1, RAB31, TAGAP, COBLL1, SH3KBP1, PYM1, BAZ1B, UHRF2, BCL11A, RBCK1, ST8SIA4, IKZF1, TRAPPC10, PIK3CG, TNRC18, NFKBID, HAUS2, PSMD14, ANGEL2, NUDCD3, PCMTD1, ACSL3, NEK9, MVD, PPM1A, MTHFD1L, ZMYM2, PPP2R5C, GLS, PPARD, CHST15, ILF3, OSBPL3, WIPF1, ETNK1, ZNF414, PDLIM5, USP12, EDRF1, USP10, CDK14, PRPF40A, THRAP3, LYN, FOXK2, CCDC88C, UBXN4, MDFIC, VPS37B, PPA2, ZNF430, DGKE, TMPO, IFNAR1, BICD1, PTEN, UTRN, RPS25, ZC3HAV1, SLC37A3, FCRL5, ZNF350, BSDC1, NONO, SEC61B, MRPL43, MBNL1, MEF2A, CAST, CDC42, SHOC2, CELF2, FBXO28, RC3H2, MECP2, RUNX3, CA5B, KMT2A, PSIP1, CCT4, IRF4, FBXL5, KLHL28, RIPOR2, ZBP1, BLTP3B, BRWD1, PAAF1, CNIH4, CAMTA1, YAF2, TRIB2, FAM120B, ELMO1, ANKHD1, HELZ, WTAP, G3BP2, KLF3, NUB1, NCOA5, ASH2L, LRRFIP1, ITSN2, PAXBP1, SSH2, ANKRD11, PLPP5, ATF6, RALGPS2, SPAG9, HNRNPC, WDR20, SOS2, AQR, NIN, CDK13, RPN2, TARS3, STXBP5, PBRM1, SLC22A5, NISCH, CD44, KMT5B, PHIP, FOXN3, KDM4B, DNAJC1, PRKACB, CHIC2, OXR1, HP1BP3, ABCG1, ARHGAP26, NR1D2, C6orf62, IFNAR2, GTF2H1, ALG13, CHD2, VAMP4, UGCG, EEF1D, IDS, TMEM131, CUL5, STRBP, FXR1, FMR1, BIRC6, DCP2, SYK, RIPK1, TES, SMARCA2, ARIH2, NMRK1, GGNBP2, RPS18, FAM107B, GIT2, SP140L, OGDH, IKZF3, DENND5A, USP48, ANAPC16, ZNF655, COTL1, NEDD9, DNAAF2, SGK3, PRDM2, FRMD8, ZFP36L1, RNF220, CEMIP2, CTSS, N4BP2L1, PPM1B, HECTD4, TRIP11, MSI2, ESYT2, LY9, SNX5, ZCCHC10, TIA1, TDP2, CHD6, ZXDC, UBR2, POLD3, HBS1L, STX2, ARPP19, MAP4K5, UBE2E2, NECAP2, ASAH1, TBCA, UBQLN1, SQSTM1, NCOA2, MTSS1, EHMT1, GOLGA3, CUL4A, VTI1A, MGAT1, LNPEP, SLC25A37, PANK2, UFL1, TMEM156, FKBP11, TUT7, MPHOSPH8, MEF2C, ETV6, LARP4, MEX3C, HOOK3, SCAF11, PER1, TNRC6B, PMS1, ZFAND5, KIDINS220, ARGLU1, ZRSR2, SYNE3, UBAP2L, LONRF1, RAB22A, DELE1, ELF2, ANKRD10, KDM1B, IFNGR2, BCL2, TENT2, RPL14, TMCC1, NSD3, NLK, LYST, SOS1, ANKRD17, DNAJB6, NAA16, ARID4B, CLIP1, RASGRP3, RALA, RBM4, APPL1, UBR1, GSK3B, BLOC1S6, DPP8, SMC5, TOR1AIP2, ARMH1, B4GALT7, SEC31A, ATG7, HECA, ANKLE2, USP34, TFDP1, EPC1, GALNT2, FBXL19, PPP1R7, SP100, RAB10, NNT, SLC25A25, CYLD, PIK3AP1, NUDT21, STAG1, CNOT1, ATF7IP2, PCIF1, SLC30A5, FNIP1, FNBP1, ADCY7, KLHL7

Column: 41467_2018_4112_MOESM4_ESM.xlsx-PC_VS_NB_LowIpA-symbol
Caption: Supplementary Data1
Genes (29): RASGEF1B, CDC16, CENPV, KLF6, AKAP13, DDX17, CSTPP1, PSPC1, EPHX1, PGM3, ADK, TMEM220, MXD3, IP6K2, BRD4, RUNDC1, MED23, THUMPD3, ANAPC16, MAP3K8, DIDO1, H2AZ2, TBC1D14, WDR33, WASHC3, ACAP1, TAP2, RCSD1, C11orf58

Column: 41467_2018_4112_MOESM4_ESM.xlsx-MemB_VS_NB_HighIpA-symbol
Caption: Supplementary Data1
Genes (20): RPS8, ARMH1, RPL14, ATAD2B, ACTG1, DENND3, ACAP1, UBE2G2, MAP3K8, TKT, PRMT2, RPS18, RNASEH2B, PARP14, MPHOSPH8, FCRL5, TPR, EWSR1, USP4, ZNF875

Column: 41467_2018_4112_MOESM4_ESM.xlsx-MemB_VS_NB_LowIpA-symbol
Caption: Supplementary Data1
Genes (10): CCM2, MSL1, MAN1A1, FNBP1, HSH2D, EIF3E, FAM120C, CNR1, POLR1D, SSU72

Column: 41467_2018_4112_MOESM4_ESM.xlsx-MM_VS_PC_HighIpA-symbol
Caption: Supplementary Data1
Genes (15): MED23, PPM1A, NSD2, AHNAK, BRD4, CSTPP1, H2AZ2, IP6K2, TAOK2, SLC12A9, ENSA, ERCC1, CD55, STX4, CCDC88A

Column: 41467_2018_4112_MOESM4_ESM.xlsx-MM_VS_PC_LowIpA-symbol
Caption: Supplementary Data1
Genes (398): TES, DNAAF2, TAF4, PTEN, RAB5A, CUX1, PPM1B, IFNGR2, NF1, SRPK2, HP1BP3, PRDM2, OGDH, UBQLN1, SENP6, ARFIP1, ARGLU1, B4GALT7, NUDCD3, PSMD14, TXNDC12, ANKLE2, CLTB, CTSS, SLC17A5, HERPUD1, C6orf62, UBXN4, SLTM, C11orf58, RNF103, IQGAP1, MBNL1, TUT4, SEC62, MEX3C, STT3B, ANKRD17, SPEN, UFL1, ELF2, DHX16, RPL14, ANKRD11, CANX, TMPO, VPS53, SLC30A5, SMAD2, CHIC2, MBTPS1, DESI2, EHMT1, ZNF655, EPC1, EEF1D, YAF2, OPTN, KMT2E, ZNF592, MEF2A, TRAM2, AQR, BMP6, KDM4B, FMR1, KMT5B, OXR1, ARMC8, NAGK, REXO2, LATS1, INSR, ATE1, CDC123, CCT4, TACC1, SEC61B, PPIG, TIA1, ILF3, GLS, CUL3, GSK3B, EIF5B, MATR3, UBN2, IRAG2, ETNK1, UBE2V1, HAPSTR1, RNASEH2B, PCMTD1, SOS1, OPA1, ANAPC16, RALGAPB, NUCKS1, TBCA, SPPL2A, SND1, CAST, SHOC2, KMT2A, MED13, STK4, WWC3, SRCAP, ARID4B, DPP8, HBS1L, GTF2E2, MVD, ARIH2, PPA2, MDH2, MAPK1IP1L, PIP5K1B, AFF1, PRPS1, TBP, TMEM126B, SCAF11, FAM120AOS, ANKRD10, RCSD1, CDC42, BIRC6, ZMYM2, NUP98, NCOA2, SLC1A4, FBH1, SEC31A, SIK3, N4BP2, PICALM, SUN1, HNRNPC, MLXIP, SEMA4A, THRAP3, IKZF1, IFNAR1, XTBD1, NSD1, COPG1, TOR1AIP2, SACM1L, ADD1, ATF7IP, CTR9, NCOA5, TIPRL, UBR2, RALA, TBC1D1, ARPP19, USP34, B4GALT4, IQCB1, NMRK1, ELL2, TUT7, NUDT3, GTF3C2, ANXA2, TANK, TBL1XR1, TCF25, DNAJB6, BTN3A1, ATF6, SQLE, MFSD6, PIK3CG, TSPAN3, RAB3GAP1, HIPK2, TNRC6B, STMP1, CHD9, TPM4, CNIH4, SMC5, CDK14, UBE2L3, SFT2D1, FBXL5, CHP1, ATXN1, RALGDS, PRRC2C, BLOC1S6, MKLN1, CUL4A, JADE1, IMMP1L, TARDBP, CUL1, HBP1, LYN, USP33, GALNT2, TMBIM4, NCAPH2, TNPO1, CLNS1A, PMS1, COPB1, PRDM1, CD44, PPP4R3B, NT5C2, TNKS2, PKM, SSU72, STARD7, CACUL1, MYO1D, MCM6, USP16, SRP54, SMARCA2, SLC25A42, PBRM1, RNF220, KDM3B, RBBP6, ACO2, RPS25, TMEM245, IVNS1ABP, VPS37B, ELMO1, USP14, BCAS2, TMEM165, NECAP2, VPS35, ZMYND11, BAZ1B, ACTG1, TXNDC11, WDR41, CMTM7, MGAT1, CCDC50, SPATS2, FBXO28, VPS35L, EIF2AK1, FUS, MEF2C, NSF, KLHL28, PPP3CB, ZC3HAV1, TARS3, PSMA6, WDTC1, PSIP1, PTPRA, ZNF451, MRPS28, PPP2R5C, SEC24D, DICER1, YIPF6, SLC25A37, PCGF5, IMMT, SMAD4, CDK13, UBE2K, VIRMA, GGNBP2, MDFIC, FAM120A, STK16, ATP6V0A2, UBAP2L, LAP3, ERP44, BRWD1, STRBP, BFAR, G3BP2, APPL1, UBE3C, MCUR1, FNDC3B, HNRNPLL, CCNC, SEC14L1, RAB22A, PSMF1, COG3, BSDC1, MAP4K5, TBC1D23, RC3H2, EIF3J, VRK2, CRBN, GTF2H1, NUDT21, RPN2, KIDINS220, DCAF10, TMEM131, ERN1, FNDC3A, KLHL6, OCIAD1, XPR1, FOXO3, HELZ, MAN1A1, NARF, OSBPL11, FOXN3, LAMP2, RALGPS2, PAPSS1, CHPF, ARL6IP6, TDP2, ST6GAL1, IDS, CNOT1, CARNMT1, AIG1, TENT2, HERPUD2, FBXO8, KAT2B, RAB10, STAG1, GAB1, UBP1, TRAPPC10, FRMD8, FOXK2, BZW2, GBE1, GLCCI1, MIB1, SMAD5, DPY19L1, KLHL24, WAC, C15orf61, ANKRD12, ACSL3, MTRR, MRPS7, DNAJC1, AIMP1, SP3, MPRIP, UBE2E2, ZZZ3, UIMC1, VAMP4, CAPN2, FGFR1OP2, SPTBN1, NGLY1, HAUS2, LRRFIP2, DHX36, ETV6, SH3KBP1, RUNX3, MSI2, USP48, FBXW2, FNBP4, CMSS1, DYNC1H1, UGCG, ESYT2, KDELR2, TLN1, WIPF1, EXT1, HID1, RIC1, GOLGA3, PYGB, IDE, WTAP, METTL25B, CELF2, ASH1L, ABHD3, PYM1
